Paper: PMC7705984
Gene lists read by software from the paper's tables and supplementary files (Rummagene). Names were converted to human gene symbols, whatever the organism studied; row order is not kept.

Column: AJA-22-608.nxml--Gene
Caption: **Supplementary Table 7**  Validation of selected differentially expressed genes identified by microarray analysis using quantitative real-time polymerase chain reactionMicroarrayMT-CYBSLC25A1ACESTRBP
Genes (6): RPL32, SLC25A1, STRBP, MT-CYB, SMCP, ACE
